Paper: PMC12672444
Source: Rummagene, which extracts columns of genes from supplementary tables. Genes are given as human symbols even where the study used another organism, and not in the table's order.

Column: Table1.xls-Supplementary_Table_1-67_necroptosis_genes
Genes (67): ALK, APP, ATRX, AXL, BACH2, BCL2, BCL2L11, BNIP3, BRAF, CASP8, CD40, CDKN2A, CFLAR, CYLD, DIABLO, DNMT1, EGFR, FADD, FAS, FASLG, FLT3, GATA3, HAT1, HDAC9, HSP90AA1, HSPA4, ID1, IDH1, IDH2, IPMK, ITPK1, KLF9, LEF1, MAP3K7, MAPK8, MLKL, MPG, MYC, MYCN, OTULIN, PANX1, PLK1, RIGI, RIPK1, RIPK3, RNF31, SIRT1, SIRT2, SIRT3, SLC39A7, SPATA2, SQSTM1, STAT3, STUB1, TARDBP, TERT, TLR3, TNF, TNFRSF1A, TNFRSF1B, TNFRSF21, TNFSF10, TRAF2, TRIM11, TSC1, USP22, ZBP1

Column: Table1.xls-Supplementary_Table_3-930_Differentially_Expressed_Genes
Genes (917): A1CF, A2M, A2ML1, ABCC8, ABL2, ABTB2, ACAT1, ACER3, ACKR1, ACSL5, ACTA2, ADAM12, ADAM15, ADAM8, ADAMTS14, ADAMTS4, ADAMTSL4, ADAR, ADGRL4, ADM, AHNAK, AIM2, AK4, AKR1C2, AKR7A3, AKT3, ALDH1L2, ALDH2, ALDH3B1, ALOX5, AMIGO2, AMY2A, ANKLE2, ANKRD1, ANKRD22, ANKRD35, ANO1, ANO5, ANO6, ANP32E, ANXA11, ANXA8, APAF1, APBB1IP, APLNR, APLP2, APOBEC1, AQP5, ARAP1, ARHGAP1, ARHGAP20, ARHGAP21, ARHGAP30, ARHGAP42, ARHGAP9, ARHGDIB, ARHGEF17, ARHGEF2, ARID5B, ARPC5, ASPM, ATF3, ATL3, ATP2A2, ATP2B4, ATP8B2, ATRNL1, BACE1, BAG3, BCAR3, BCAT1, BCL2L15, BCL9L, BHLHE41, BICD1, BIN2, BIRC3, BLTP3B, BLZF1, BMAL1, BMAL2, BNIP3, BPNT1, BRSK2, BTBD10, BTG2, BUB3, C11orf24, C11orf96, C1QA, C1QB, C1QC, C1S, C1orf162, C1orf54, C3AR1, C4BPB, CACNB2, CACNB3, CALY, CAMK2N1, CAMKK2, CAMSAP2, CAP1, CAPN2, CAPN5, CAPN9, CAPRIN2, CAPZA1, CAPZB, CASP1, CASP4, CASQ2, CBL, CCKBR, CD163, CD163L1, CD1A, CD1C, CD2, CD247, CD248, CD34, CD3D, CD3E, CD3G, CD4, CD48, CD5, CD52, CD53, CD55, CD58, CD6, CD69, CD82, CD84, CD9, CDA, CDC42BPA, CDC42SE1, CDC7, CDC73, CDCA8, CDK1, CDK17, CDK2, CELA2B, CELA3B, CELF2, CELF3, CENPF, CEP170, CEP55, CFAP276, CFAP70, CFH, CFL1, CH25H, CHD1L, CHEK1, CHI3L1, CHIT1, CHML, CHORDC1, CHRM3, CHST11, CHST15, CIMAP3, CIROZ, CKAP5, CLCF1, CLEC12A, CLEC2B, CLEC2D, CLEC4E, CLEC7A, CLIC4, CLMP, CLRN3, CMKLR1, CNIH2, CNN3, CNOT12, COL11A1, COL16A1, COL17A1, COL8A2, COMTD1, CORO1C, CPM, CPNE8, CPXM2, CR1, CR2, CRABP2, CRACR2B, CRP, CSF3R, CSGALNACT2, CSRP1, CST6, CTPS1, CTRC, CTSC, CTSD, CTSE, CTSK, CTSS, CTTN, CTTNBP2NL, CUZD1, CYB5R2, CYP2C18, CYP2C9, DCHS1, DCN, DDR2, DGKA, DHCR24, DHX9, DIRAS3, DKK1, DKK3, DLG5, DMBT1, DNAJC12, DNALI1, DNM1L, DPYD, DR1, DRAM1, DTL, DUSP5, DUSP6, DUSP8, ECHDC3, ECM1, EEIG2, EFCAB14, EFEMP2, EFNA4, EGR2, EIF4G3, ELAPOR1, ELK3, ELOVL1, EML3, EMP1, ENDOD1, ENO1, ENO2, ENTPD1, EPHA2, EPHB2, EPHX4, EPS15, EPS8, EPS8L3, EPYC, ERO1B, ERP27, ESRRG, ETS1, ETV3, ETV6, F3, F5, FAABTP, FABP3, FADS2, FAM111A, FAM111B, FAM131C, FAM163A, FAM177B, FAM222A, FAR2, FAS, FBLIM1, FBXO2, FCER1A, FCER1G, FCGR2A, FCGR2B, FCGR3A, FCGR3B, FCHSD2, FCMR, FCRL1, FCRL2, FCRL5, FERMT3, FEZ1, FGD6, FGFR1OP2, FGR, FHL3, FIBIN, FKBP11, FKBP2, FLI1, FMNL3, FMO1, FMOD, FOLR2, FOXM1, FRRS1, G0S2, GAB2, GADD45A, GALE, GALNT6, GAPDH, GAS2, GAS2L3, GATA3, GBP1, GBP2, GBP3, GBP4, GBP5, GJA5, GJB3, GJB4, GJB5, GLI1, GLIPR1, GLS2, GLT8D2, GNB1, GNG12, GNPTAB, GNS, GOLGA7B, GPHA2, GPR137B, GPRC5A, GPSM2, GRAMD1B, GREM2, GRK5, GSTP1, GTF2H3, H6PD, HABP2, HCAR1, HCAR3, HDAC1, HDAC7, HELLS, HENMT1, HEPN1, HERC4, HK1, HKDC1, HMCN1, HNRNPF, HOGA1, HOOK1, HOXC8, HSD11B1, HSD17B6, HSPA6, HSPA8, HSPG2, HTATIP2, HTR1D, HTRA1, HVCN1, IAPP, ID3, IFI16, IFI44, IFI44L, IFI6, IFIT1, IFIT2, IFIT3, IFITM10, IFITM2, IFITM3, IGF1, IGFBP6, IL10RA, IL18, IL22RA1, IL2RA, INPP5F, IQGAP3, IQSEC3, IRAG1, IRAK3, ISG15, ITGA5, ITGA8, ITGB1, ITGB7, ITPKB, ITPRIP, IVNS1ABP, JAK1, JAM3, JMJD1C, JRKL, KCNA6, KCNAB2, KCNE3, KCNH3, KCNJ11, KCNJ5, KCNJ8, KCNK1, KCTD10, KDM2A, KDM5B, KIAA1217, KIAA1549L, KIF11, KIF14, KIF18A, KIF20B, KIF26B, KIF2C, KITLG, KLF6, KLHL20, KLRB1, KNTC1, KRT4, KRT5, KRT6A, KRT6B, KRT7, LAD1, LAMB3, LAMC1, LAMC2, LAPTM5, LAX1, LAYN, LBR, LCE3C, LCK, LDHA, LEFTY1, LEMD1, LGR5, LIMA1, LIPA, LIX1L, LMNA, LMO3, LMO4, LMOD1, LPAR3, LPAR5, LPXN, LRP1, LRP8, LRRC32, LRRC8C, LRRN4CL, LUM, LUZP1, LYST, LYVE1, LYZ, M6PR, MACF1, MAML2, MAN1C1, MAP3K12, MAP3K6, MAP3K8, MAP7D1, MAPK8IP1, MARVELD1, MAST2, MASTL, MAT1A, MCAM, MCL1, MCMBP, MCOLN2, MCOLN3, MCU, MDK, MEGF6, MFAP2, MFAP5, MFSD2A, MGP, MICAL2, MICU1, MIER1, MKI67, MLLT11, MMP1, MMP10, MMP12, MMP13, MMP19, MMP3, MMP7, MMRN2, MNDA, MNMIP1, MPEG1, MPZL1, MPZL2, MR1, MRC1, MRGPRF, MRGPRX1, MS4A1, MS4A2, MS4A4A, MS4A6A, MSI1, MSRB3, MTA2, MTMR11, MTMR2, MUC15, MUC5B, MUC6, MXRA8, MYEOV, MYOF, NASP, NAV1, NAV3, NCF2, NCKAP1L, NDC1, NECAP2, NEK2, NEK7, NET1, NEURL1, NEXN, NID1, NINJ2, NLRP3, NNMT, NOTCH2, NOX4, NPFF, NPL, NR0B2, NR5A2, NRBF2, NRG3, NRIP3, NRP1, NT5C2, NTM, NUAK1, NUCB2, NUF2, NXPH4, OAS1, OAS2, OASL, OAT, ODF2L, OGDHL, OLFML1, OLFML2B, OLFML3, OLR1, OPN3, OR2L8, OR4D5, OR5AR1, OR5M8, OR8D4, OSBPL5, OSBPL8, P2RY2, P2RY6, P4HA1, P4HA3, PACS1, PADI1, PAH, PAK1, PAMR1, PANX1, PATL1, PBLD, PCED1B, PDCD4, PDE1B, PDE4B, PDLIM1, PDPN, PDZK1, PDZK1IP1, PEA15, PFKFB3, PFKP, PGBD5, PGD, PGM2L1, PHGDH, PHLDA1, PHLDB1, PHYHIPL, PI4K2A, PIAS3, PICALM, PIGR, PIK3C2B, PIK3CD, PIP4K2A, PIP5K1A, PLA2G1B, PLA2G2A, PLA2G4A, PLAU, PLBD1, PLCB3, PLEKHB1, PLEKHO1, PLK3, PLOD1, PLPP4, PLXDC2, PLXNC1, PM20D1, PNLIP, PNLIPRP1, PNLIPRP2, PODN, POFUT4, POU2AF1, PPFIA1, PPFIA2, PPFIBP1, PPP1R12A, PPP1R12B, PPP1R1A, PRDM2, PRDX1, PRELP, PRF1, PRG4, PRICKLE1, PRKG1, PROX1, PRR5L, PRRC2C, PRRX1, PRSS23, PRTFDC1, PSMA5, PTAFR, PTF1A, PTGFRN, PTGS2, PTHLH, PTPN14, PTPN22, PTPN7, PTPRB, PTPRC, PTPRE, PTPRO, PTPRR, PTPRU, PYHIN1, RAB29, RAB30, RAB38, RAB42, RACGAP1, RAD51AP1, RAD54L, RALGPS2, RAP1A, RAP1B, RAP1GAP, RARG, RASAL1, RASAL2, RASGRP2, RASSF3, RASSF5, RASSF8, RBMS2, RCC2, RCN1, RCSD1, RECQL, REEP3, RERG, RFX5, RGS1, RGS10, RGS16, RGS18, RGS4, RHBDL2, RHOC, RHOF, RIC3, RILPL2, RIMKLB, RIT1, RLF, RNASEL, RND1, RNF169, RNF186, RNF19B, RRAGC, RTKN2, RUNX3, S100A10, S100A11, S100A13, S100A14, S100A16, S100A2, S100A4, S100A6, S100A8, S100A9, S1PR1, SAA1, SAA2, SBF2, SCD, SCNN1A, SCUBE2, SDS, SELE, SELL, SELP, SELPLG, SEMA4A, SERINC2, SERPING1, SERPINH1, SESN3, SFMBT2, SFN, SFRP5, SFT2D2, SFXN3, SGIP1, SH3BGRL3, SH3PXD2A, SIDT2, SIPA1L2, SIRAL1, SLAMF1, SLAMF6, SLAMF7, SLAMF8, SLC15A3, SLC15A4, SLC16A1, SLC16A12, SLC16A4, SLC1A2, SLC25A24, SLC26A9, SLC2A1, SLC2A3, SLC2A5, SLC30A2, SLC30A7, SLC35F2, SLC35F3, SLC37A2, SLC38A2, SLC38A4, SLC39A1, SLC39A5, SLC43A1, SLC8B1, SLC9A1, SLCO1B3, SLCO2B1, SLK, SMAGP, SMAP2, SORBS1, SORL1, SP1, SPI1, SPOCK2, SPON1, SPRR1A, SPRR1B, SPRR3, SPSB1, SPTY2D1, SPX, SRGAP2, SRGN, SSH1, SSPN, ST3GAL4, STAT2, STAT6, STIL, STK33, STK38L, STX6, STYK1, SVIL, SWAP70, SYNC, SYT11, SYT8, SYTL2, TACSTD2, TAF1A, TAGLN, TAGLN2, TAOK3, TBC1D30, TBK1, TBX15, TBX3, TCEA3, TCF7L2, TCN1, TEAD1, TEKT2, TENM4, TESPA1, TGFB2, THBS3, THEMIS2, THY1, TIE1, TIGAR, TINAGL1, TM7SF2, TMEM119, TMEM125, TMEM151A, TMEM45B, TMEM50A, TMEM52, TMEM61, TMEM72, TMPRSS4, TMTC2, TMTC3, TNFRSF14, TNFRSF1A, TNFRSF1B, TNFRSF9, TNFSF4, TP53BP2, TPP1, TPR, TRAF3IP3, TRAFD1, TRHDE, TRIM21, TRIM22, TRIM29, TRPM5, TSKU, TSPAN1, TSPAN14, TSPAN15, TSPAN18, TSPAN2, TSPAN8, TSPAN9, TTLL7, TUBA1A, TUBA1C, TXNIP, TXNRD1, UBASH3B, UBC, UBE2D1, UBE2L6, UBE2T, UCN3, UCP2, UHMK1, UNC5B, UNC93B1, USP2, UVRAG, VAMP3, VCAM1, VCL, VDR, VIM, VSTM4, VWF, WBP1L, WDFY4, WDR26, WDR47, WEE1, WNK1, WNT4, WT1, YAP1, ZC3H12A, ZCCHC24, ZEB1, ZNF143, ZNF438, ZNHIT6

Column: Table1.xls-Supplementary_Table_4-495_Prognostic_DEGs
Genes (491): A1CF, A2ML1, ABCC8, ABTB2, ACAT1, ACSL5, ADAM12, ADAM8, ADAMTS14, ADAMTSL4, ADAR, ADM, AHNAK, AIM2, AK4, ALDH3B1, ALOX5, AMIGO2, ANKLE2, ANKRD1, ANKRD22, ANO1, ANO5, ANO6, ANP32E, ANXA11, ANXA8, APLP2, AQP5, ARHGAP1, ARHGAP21, ARHGAP42, ARHGEF2, ASPM, ATL3, ATP2B4, ATP8B2, ATRNL1, BAG3, BCAR3, BCAT1, BCL2L15, BCL9L, BHLHE41, BICD1, BIRC3, BLZF1, BMAL2, BRSK2, BTBD10, BUB3, C11orf24, C4BPB, CACNB2, CALY, CAMKK2, CAP1, CAPN2, CAPN5, CAPRIN2, CAPZA1, CAPZB, CASP1, CASP4, CBL, CCKBR, CD1A, CD55, CD58, CD82, CD9, CDA, CDC42SE1, CDC7, CDC73, CDCA8, CDK1, CDK2, CELF3, CENPF, CEP55, CFAP276, CFAP70, CFL1, CHEK1, CHI3L1, CHML, CHST11, CHST15, CIMAP3, CIROZ, CKAP5, CLCF1, CLEC2B, CLIC4, CLMP, CNIH2, CNOT12, COL11A1, COL17A1, COL8A2, COMTD1, CORO1C, CPNE8, CRABP2, CST6, CTPS1, CTSC, CTSE, CTSK, CTTN, CTTNBP2NL, CYB5R2, CYP2C18, DGKA, DHCR24, DKK1, DLG5, DPYD, DR1, DRAM1, DTL, DUSP6, DUSP8, ECHDC3, ECM1, EFNA4, ELAPOR1, ELK3, ELOVL1, EMP1, ENDOD1, ENO1, EPHA2, EPHB2, EPHX4, EPS8, EPYC, ERO1B, ETS1, ETV3, ETV6, F3, FAM111A, FAM111B, FAM131C, FAM163A, FAM222A, FAR2, FAS, FBLIM1, FCER1G, FCGR3A, FGD6, FHL3, FIBIN, FKBP2, FOXM1, FRRS1, G0S2, GALE, GALNT6, GAPDH, GAS2, GBP1, GBP2, GBP3, GBP4, GBP5, GJB3, GJB4, GJB5, GLS2, GNB1, GNG12, GNPTAB, GOLGA7B, GPRC5A, GPSM2, GSTP1, GTF2H3, H6PD, HCAR1, HDAC1, HDAC7, HELLS, HENMT1, HERC4, HK1, HKDC1, HNRNPF, HSPG2, HTATIP2, HTR1D, IFI16, IFI44, IFI44L, IFIT1, IFIT2, IFIT3, IFITM10, IFITM2, IFITM3, IL18, IL22RA1, IL2RA, IQGAP3, IQSEC3, IRAK3, ISG15, ITGA5, ITGB1, ITGB7, ITPRIP, JRKL, KCNH3, KCNJ11, KCNK1, KDM2A, KDM5B, KIAA1217, KIF11, KIF14, KIF18A, KIF20B, KIF26B, KIF2C, KITLG, KLF6, KNTC1, KRT4, KRT5, KRT6A, KRT6B, KRT7, LAD1, LAMB3, LAMC1, LAMC2, LBR, LDHA, LEMD1, LIMA1, LMNA, LMO3, LMO4, LPAR5, LRP8, LUM, LUZP1, M6PR, MACF1, MAML2, MAN1C1, MAP3K12, MAP3K6, MAPK8IP1, MARVELD1, MASTL, MCMBP, MCOLN3, MCU, MEGF6, MFAP2, MFAP5, MICAL2, MKI67, MMP1, MMP10, MMP12, MMP13, MMP3, MMP7, MNMIP1, MPZL1, MPZL2, MR1, MSI1, MTA2, MTMR11, MTMR2, MUC5B, MYEOV, MYOF, NCF2, NDC1, NECAP2, NEK2, NEK7, NET1, NEURL1, NID1, NINJ2, NOTCH2, NOX4, NRBF2, NRIP3, NT5C2, NTM, NUCB2, NUF2, NXPH4, OAS1, OAS2, OASL, OGDHL, OLR1, OPN3, OSBPL5, OSBPL8, P2RY2, P2RY6, P4HA1, P4HA3, PACS1, PADI1, PAH, PAK1, PANX1, PATL1, PCED1B, PDPN, PDZK1, PDZK1IP1, PFKP, PGBD5, PGM2L1, PHGDH, PHLDA1, PHYHIPL, PIAS3, PICALM, PLAU, PLBD1, PLCB3, PLEKHB1, PLK3, PLOD1, PLPP4, PPFIA1, PPFIBP1, PPP1R1A, PRDX1, PROX1, PRRC2C, PRRX1, PRSS23, PSMA5, PTAFR, PTGFRN, PTGS2, PTHLH, PTPN14, PTPN22, PTPRE, PTPRR, PTPRU, RAB38, RAB42, RACGAP1, RAD51AP1, RAD54L, RAP1B, RARG, RASAL1, RASAL2, RASSF3, RBMS2, RCC2, RECQL, REEP3, RGS10, RHBDL2, RHOC, RHOF, RIC3, RIT1, RLF, RNF169, RNF19B, RRAGC, RTKN2, S100A10, S100A11, S100A13, S100A14, S100A16, S100A2, S100A4, S100A6, S100A9, SBF2, SCNN1A, SELPLG, SERINC2, SERPING1, SERPINH1, SESN3, SFN, SFXN3, SH3BGRL3, SIDT2, SLC15A4, SLC16A1, SLC16A12, SLC16A4, SLC25A24, SLC2A1, SLC2A3, SLC2A5, SLC30A7, SLC35F2, SLC35F3, SLC37A2, SLC38A2, SLC38A4, SLC39A1, SLC8B1, SLC9A1, SLCO1B3, SLK, SMAGP, SP1, SPRR1A, SPRR1B, SPRR3, SPTY2D1, SRGAP2, SSPN, STAT2, STAT6, STIL, STK33, STK38L, STX6, STYK1, SVIL, SYTL2, TACSTD2, TAF1A, TAGLN2, TAOK3, TBX15, TCF7L2, TCN1, TEAD1, TEKT2, TGFB2, THY1, TINAGL1, TM7SF2, TMEM151A, TMEM50A, TMEM61, TMEM72, TMPRSS4, TMTC2, TNFRSF1A, TNFSF4, TP53BP2, TRIM21, TRIM29, TRPM5, TSKU, TSPAN1, TSPAN14, TSPAN15, TSPAN8, TTLL7, TUBA1A, TUBA1C, TXNRD1, UBASH3B, UBE2D1, UBE2L6, UBE2T, UCN3, UHMK1, UNC5B, UNC93B1, USP2, VCAM1, VCL, VDR, WEE1, WNK1, WNT4, YAP1, ZNF143, ZNF438, ZNHIT6

Column: Table1.xls-Supplementary_Table_5-Unnamed_1
Genes (10): CTSC, FHIT, GLRX, MAST4, NCR3, PDE4D, RORA, RPS3A, RPS5, TNFRSF9

Column: Table1.xls-Supplementary_Table_6-name; Table1.xls-Supplementary_Table_6-shared_name
Genes (218): ACIN1, AKAP1, ALKBH1, ALYREF, APOBEC3F, APOBEC3G, AQR, ATXN2, AUH, BCCIP, BCL11B, BCLAF1, CAPRIN1, CDK1, CDK11B, CELF2, CENPC, CHD7, CHST11, CHTOP, CNBP, CPSF1, CPSF2, CPSF3, CPSF4, CPSF6, CPSF7, CSTF2, CSTF2T, CTCF, CTSC, DAP3, DDX21, DDX3X, DDX42, DDX5, DDX54, DDX6, DGCR8, DHX36, DHX9, DICER1, DKC1, DROSHA, EIF3A, EIF3B, EIF3D, EIF3G, EIF4A3, EIF4E, EIF4G2, ELAVL1, ELAVL3, ENO1, EWSR1, EXOSC10, EXOSC5, FAM120A, FAS, FASLG, FBL, FHIT, FIP1L1, FMR1, FTO, FUBP1, FUBP3, FUS, FXR1, FXR2, G3BP1, G3BP2, GATA3, GEMIN5, GRSF1, GRWD1, GTF2F1, HDLBP, HLTF, HNRNPA1, HNRNPA2B1, HNRNPC, HNRNPD, HNRNPH1, HNRNPK, HNRNPL, HNRNPM, HNRNPU, HNRNPUL1, IGF2BP1, IGF2BP2, IGF2BP3, ILF3, IPMK, KHDRBS1, KHDRBS2, KHSRP, LARP1, LARP4B, LARP7, LIN28A, LIN28B, MAP1LC3B, MARF1, MATR3, MBNL1, MBNL2, METTL1, METTL3, MEX3A, MKRN1, MLKL, MOV10, MSI1, MSI2, MTA1, MTDH, NAT10, NEMF, NONO, NOP56, NOP58, NOVA1, NSUN2, NUDT16L1, NUDT21, NUMA1, NXF1, OAS1, PABPC4, PANX1, PARP1, PCBP2, PDE4D, POLR2G, PRPF4, PRPF8, PTBP1, PUM1, PUM2, PUS10, QKI, RBFOX1, RBFOX2, RBM10, RBM15, RBM15B, RBM20, RBM22, RBM27, RBM39, RBM4, RBM47, RBM5, RBM7, RBMX, RBPMS, RC3H1, RIPK1, RNF10, RNPS1, RO60, RORA, RPS3, RRBP1, SAFB, SAFB2, SCAF4, SCAF8, SF3A3, SF3B1, SF3B4, SFPQ, SLBP, SLTM, SND1, SOX2, SP1, SRRM4, SRSF1, SRSF2, SRSF3, SRSF6, SRSF7, SRSF9, SSB, TAF15, TARBP2, TARDBP, TENT4B, TFIP11, TIA1, TIAL1, TNFRSF1A, TNFRSF1B, TNFRSF9, TNRC6A, TNRC6B, TOP3B, TRA2A, TRA2B, U2AF1, U2AF2, UPF1, WDR33, WDR4, WTAP, XRN2, YBX1, YTHDC1, YTHDC2, YTHDF1, YTHDF2, YTHDF3, ZC3H7B, ZCCHC14, ZFP36, ZNF800

Column: Table1.xls-Supplementary_Table7-node1; Table1.xls-Supplementary_Table7-node2
Genes (22): BID, BIRC3, CASP10, CHST11, CTSC, FAS, FASLG, GATA3, LOC102723407, MLKL, RIPK1, RORA, TNFRSF10A, TNFRSF10B, TNFRSF1A, TNFRSF1B, TNFRSF21, TNFRSF6B, TNFRSF9, TNFSF10, TRADD, TRAF2

Column: Table1.xls-Supplementary_Table_8-Unnamed_1
Genes (9): CAST, CTSC, HLA-B, HLA-C, HLA-DRB1, IGFBP7, LAMB3, RAC2, SERPINB6
